Paper: PMC1995604
Gene lists read by software from the paper's tables and supplementary files (Rummagene). Names were converted to human gene symbols, whatever the organism studied; row order is not kept.

Column: 1471-2350-8-S1-S13.nxml--Unnamed_6
Caption: listing. Of these, 12 genes had no SNPs and 67 genes had 1 to **4**  All Significant SNP Associations with Selected Longevity Candidate Genes* (FBAT or GEE p-value < 0.01)FOXO1aGAPDH†KLLEPRPON1PSEN1SOD2WRN‡GHRMORF4L1PTHHSPA9LASS6TLR4ESR1NR3C1SOD1TERF2FASLG
Genes (18): MAPRE2, RNF144B, MYLIP, GALNT13, KCNAB1, CCDC60, OR4Q3, HAPLN1, GNG4, ZNF644, TMEM135, KLHL25, MAP7, SNX2, DPT, PDIA6, NXPH2, PPEF2

Column: 1471-2350-8-S1-S13.nxml--Unnamed_5
Genes (12): HTR4, IL9, MAGI3, SOX5, MADD, ALPK1, RUBCNL, SLCO1C1, STARD13, GALNT14, SNTG1, CNTN5

Column: 1471-2350-8-S1-S13.nxml--Gene
Genes (16): CERS6, SOD2, SOD1, FASLG, LEPR, PTH, TERF2, GHR, PSEN1, ESR1, KL, MORF4L1, TLR4, HSPA9, PON1, NR3C1
